Source: Rummagene, which extracts columns of genes from supplementary tables. Genes are given as human symbols even where the study used another organism, and not in the table's order.

Genes (9): GLYATL1 CLEC4G SPOCD1 BATF2 DPEP1 CCDC102B EPYC ADRA2B NNAT
Column: nihpp-2023.02.24.529899v2.nxml--BRCA
Caption: microenvironment. This is illustrated by the top ten predictor genes in each cancer type (**Table 3**)  Top ten RP scoring genesATP2A1TMEM253GSTA4FLVCR1IGHMBP2CENPICHEK2RNF125AUNIPOAZ3

Genes (10): WDR62 PCDH7 OLAH LY6K SLC13A4 LYPD1 CD244 TMEM52 ELMO1 TSACC
Column: nihpp-2023.02.24.529899v2.nxml--LUSC
Caption: microenvironment. This is illustrated by the top ten predictor genes in each cancer type (**Table 3**)  Top ten RP scoring genesATP2A1TMEM253GSTA4FLVCR1IGHMBP2CENPICHEK2RNF125AUNIPOAZ3

Genes (10): B3GAT1 SLC51B GAL ENTPD6 GNLY OR2W3 SLCO1C1 RASGEF1A SH2D5 CITED1
Column: nihpp-2023.02.24.529899v2.nxml--LIHC
Caption: microenvironment. This is illustrated by the top ten predictor genes in each cancer type (**Table 3**)  Top ten RP scoring genesATP2A1TMEM253GSTA4FLVCR1IGHMBP2CENPICHEK2RNF125AUNIPOAZ3

Genes (10): FAM86B1 ROPN1B PRMT5 CIMIP6 TMEM178A NTRK2 LRRC23 ADAD2 LRRC7 LMX1B
Column: nihpp-2023.02.24.529899v2.nxml--Unnamed_6
Caption: microenvironment. This is illustrated by the top ten predictor genes in each cancer type (**Table 3**)  Top ten RP scoring genesATP2A1TMEM253GSTA4FLVCR1IGHMBP2CENPICHEK2RNF125AUNIPOAZ3

Genes (10): GSTA4 FLVCR1 ATP2A1 IGHMBP2 AUNIP OAZ3 RNF125 CHEK2 CENPI TMEM253
Column: nihpp-2023.02.24.529899v2.nxml--Unnamed_8
Caption: microenvironment. This is illustrated by the top ten predictor genes in each cancer type (**Table 3**)  Top ten RP scoring genesATP2A1TMEM253GSTA4FLVCR1IGHMBP2CENPICHEK2RNF125AUNIPOAZ3

Paper: PMC10028821
